Gene lists read by software from the paper's tables and supplementary files (Rummagene). Names were converted to human gene symbols, whatever the organism studied; row order is not kept.

Genes (9): C12orf57, C2, C3, C4A, C5, C6, C7, C9, WHR1
Column: 41467_2025_65776_MOESM4_ESM.xlsx-PO_density_human_fibroblasts-Well_ID

Paper: PMC12663454
